Paper: PMC8100505
Gene lists read by software from the paper's tables and supplementary files (Rummagene). Names were converted to human gene symbols, whatever the organism studied; row order is not kept.

Column: Table_1.xlsx-Total_list-Gene_name
Caption: breast cancer-specific antigens from UniProt. Using this refined list of 598 cancerous antigens ( **Supplemental File 1**)  Table of cancer antigens  Click here for additional data file
Genes (354): ALK KLK3 RARA SOX10 RAB38 SRRM2 RBM17 PSMD6 BAGE3 SYTL2 CCND1 SVIL FATE1 CASP5 ETV6 PAGE4 TPPP2 KDM5B SSX4 PSCA AKIP1 BIRC7 BRDT TYRP1 RREB1 UBR4 TOP2B NCBP3 NXF2 THOC6 STAT1 ACTL8 PRSS50 BIRC5 SSX1 MYO1B BAGE5 GRM5 LEMD1 TDRD1 TPBG SSX5 MYL9 SRSF7 SNRPD1 GPAT2 SON PTK6 CT55 MUC2 ANXA2 TAPBP PPP1CA MEFV PGK1 PPIB GPC3 RBM14 PAK2 BPHL MMP14 MORC1 AIM2 RTCB HNRNPL ABCG2 PAGE5 BAGE RERE MIA2 MEF2D TAF7L KLK4 CALR3 PLIN2 BLID CT45A5 ACTN4 DDR1 IER3 CCNI IRF4 SLC46A1 PRTN3 ARMC3 ERBB2 DKKL1 CCAR2 PAGE3 NCOR2 SPAG9 EPHA3 TPX2 SOX11 STRAP LY6K HERC1 NPM1 SPAG4 ABI2 TPM4 HMMR ACRBP ATR EEF2 LCK BRCA1 LUZP4 HHAT CEP55 EGFR WT1 MORC2 CPSF1 CSPG4 SYT1 SNRPD2 PBOV1 OAS3 KIF15 TOMM6 SOX2 BAAT BRAF RBM15 BIN2 EPCAM N4BP2 KLF10 SETD2 NSD3 FMNL1 TFDP3 LDHC NIN ARX CSAG1 TEX15 GAGE6 XAGE5 TLK1 GREB1 CTCFL GAS7 TFF1 BRCA2 EP300 MET KMT2A CEP95 BCR MIIP TSPY2 NFYC POTEG AFP BST2 PAGE2 APC XPO1 PCBP2 AURKA SF3B1 GAGE1 POTEB LDLR HPSE CSAG2 CNOT9 SKI PRM2 MDM2 AKAP4 TRPM8 XAGE2 SCRN1 MATN2 MACF1 SEMG1 SYNPO SAGE1 COTL1 SYCP1 ITPR2 BCAS1 GPSM3 SZT2 TEKT5 HSPB9 FGF5 DPPA2 BAGE4 BCAS2 SPAG8 HMOX1 MMP2 TSG101 DDX43 SPEN NELFA NRG1 ABCC3 IHO1 NCOA3 AKAP3 SYCE1 KNL1 TSPY3 SPAG1 MAP1A RBM46 PRDX5 POLR2A CHAF1B PMEL PRPF31 FMOD LUZP1 SPO11 ENAH MAEL LSP1 CSF1 TOP2A SIK1 CASP8 TULP2 TDRD6 TSSK6 EZH2 PAX3 CDC27 CCNB1 SFXN4 GFI1 DEK GAGE5 SGO1 NLRP4 CDK12 BCAS4 CLCA2 MCL1 RSRP1 SRSF8 SOX4 SYT15 BRMS1 SMG8 BCAR1 HSPB1 SSX2 MYC TOR3A RGS22 PTPRK TTK FLT3 TEX14 SVEP1 POTEA POTEC SPAG6 UQCC2 DKK1 CAGE1 FUT1 OCA2 FN1 UBE2A USB1 RGS5 OS9 LRP1 ABL1 NCOA6 IRS2 ETV5 NCOA1 MSLN AGR3 XAGE3 DMRT1 IP6K1 HEMGN SSX3 EPHA2 PBK RNF17 MOK PXDNL LIPI BCAP31 GPNMB DCT NOL4 TP53 CDKN2A CABYR BCAS3 MUC1 POTEH TPTE ATAD2 SLTM HMGN2 SLBP MTCL2 SCAP ARHGAP45 PLAC1 KLF2 PRAME SART3 HAUS3 OGT GAGE7 POTED SS18 SPMAP2 NUF2 CDK1 BSCL2 DDX53 WDR46 PAGE1 WNK2 PASD1 LPP ATXN2 FOXO1 BCAR3 RUNX1 CBLL2 CEL PA2G4 CDK4 POTEE NR6A1 KLKB1 BTBD2 MUCL1 SSX7 CTAG2 SPEF2 NOB1 FOLH1 HMGN1 ADAM2 XBP1 TERT MFGE8 RNF43 CT83

Column: Table_1.xlsx-300_cancer_antigens-Gene_name
Caption: breast cancer-specific antigens from UniProt. Using this refined list of 598 cancerous antigens ( **Supplemental File 1**)  Table of cancer antigens  Click here for additional data file
Genes (189): LPP SPAG1 RERE IP6K1 SIK1 NCOA3 SVIL MCL1 GPAT2 ACTN4 CDK4 CSPG4 SEMG1 SOX4 SART3 FN1 SKI HNRNPL MYO1B MYC XBP1 NCOA6 PCBP2 PLAC1 PAK2 MMP14 TTK PPP1CA WDR46 LRP1 PLIN2 PRDX5 SOX11 MEF2D CNOT9 RUNX1 TOR3A CDK12 CEP55 MTCL2 LUZP1 CEP95 HERC1 RTCB TPX2 ENAH IRS2 BRMS1 NSD3 EEF2 AIM2 SF3B1 PTK6 BRCA1 BCAR1 BTBD2 NIN OAS3 DKK1 SS18 NR6A1 CSF1 TP53 FOXO1 POTEE KDM5B TOP2A PRPF31 FUT1 KMT2A SPAG9 BCAS2 LDLR KIF15 BST2 NUF2 XPO1 NOB1 ARHGAP45 MIIP RAB38 APC SYNPO POLR2A SNRPD2 NFYC SETD2 PGK1 MATN2 CASP8 OS9 ABI2 ANXA2 ITPR2 KNL1 SYTL2 NRG1 NXF2 BCAP31 BRCA2 PA2G4 N4BP2 CPSF1 STRAP WNK2 CCAR2 SON DEK NPM1 RBM15 THOC6 RREB1 MFGE8 PSMD6 EZH2 MET MDM2 ETV5 SSX1 PTPRK AKIP1 MORC2 KLF2 BCAS4 STAT1 SRRM2 NCOR2 TLK1 GPSM3 ATXN2 EGFR TPBG CT83 MSLN CDC27 EP300 ABCG2 SZT2 ATAD2 PAGE5 ARX FMNL1 IER3 HAUS3 CCNB1 SPAG4 SPEN BCAR3 FLT3 PPIB BRAF SLTM ABL1 ERBB2 KLF10 AURKA NCBP3 CCNI CCND1 TOMM6 RARA UQCC2 RBM14 ABCC3 UBR4 SGO1 HSPB1 CDK1 BCR GPNMB ATR SCAP MACF1 NELFA TOP2B BCAS3 EPHA2 HMMR UBE2A TAPBP OGT TPM4 DDR1 MIA2 SNRPD1 PBK ETV6 SMG8 SFXN4

Column: Table_1.xlsx-Refined_BC_list-Gene_name
Caption: breast cancer-specific antigens from UniProt. Using this refined list of 598 cancerous antigens ( **Supplemental File 1**)  Table of cancer antigens  Click here for additional data file
Genes (41): RPL13 SMG8 BCAS3 TRERF1 KIF15 BLTP2 ARID4B NRG1 NDFIP1 AKIP1 TOMM6 PTK6 BRCA1 CHMP2A STRADA NCOA3 PRPF31 SEPTIN9 SGO1 UQCC2 BCAS2 PLEKHA8 BRCA2 RHOBTB2 ZNHIT6 MAGED2 CCAR2 SFXN4 BCAS4 NCOA6 PSMD6 ERGIC3 ANKRD17 BCAR3 ABCG2 MFGE8 AURKA AKAP13 BCAR1 GREB1L HEATR6
